Gene lists read by software from the paper's tables and supplementary files (Rummagene). Names were converted to human gene symbols, whatever the organism studied; row order is not kept.

Genes (839): CDH11, KIT, ZNF879, GNAL, PDE10A, MSR1, GAS1, SPAG16, ADGRL3, TMEM74, RGS6, CNTNAP2, POTEG, TASP1, RAPGEF5, KRIT1, SLC24A2, LPAR1, NRG1, LUZP2, TRMT9B, ARHGAP32, ARHGAP6, ATRX, NDST3, TBC1D12, LRIG3, TRIM64, AMER3, KCNU1, RUNX1T1, CXorf51B, SLC39A12, FBXO15, RSPO2, ISX, CDH6, SARS2, MGST1, WWOX, GPATCH2, CFHR2, IDH3B, RNF152, CSAG3, BMP4, IZUMO3, TIAM1, TMEM200A, ALPL, MAL2, JAKMIP2, OR9Q2, CALN1, EPB41L2, GPC6, PIK3C2G, ITGBL1, PLCZ1, TMEM163, PRMT6, ZNF684, VWC2, ZCWPW2, CTNNA2, RNF180, MEI4, LRRTM1, GOLGA8T, NETO1, MYCN, ZDHHC15, ONECUT1, ZRANB3, HTR2C, RP1, DPY19L1, OXCT1, CNTNAP3B, NTNG1, FLRT3, RAB28, TENM3, OR4Q3, PPARGC1A, TTC34, GATA3, PTER, CPED1, POTEB, ADGRL2, PREX2, RANBP17, DOK6, ZNF420, LINGO2, CA8, SNTG1, ASXL3, CDC20B, TCF4, SCG5, GRIN3A, GPM6A, TTC28, MEIS2, COL25A1, PCSK2, FSCB, FAM187B, EDIL3, NPNT, MACROD2, AGAP1, TGFB2, CTAGE8, ATRNL1, ASTN2, BCAP31, ZNF704, IL12RB2, ZC3H12B, ASB11, SOX5, SAMD12, QRFPR, MAGI2, KCNK2, FGF10, SAMD5, TPK1, TNFRSF11B, TRIM44, POTEE, RARB, RALYL, LRIT3, LRRC4C, MAMDC2, SLCO1B3, RAP2A, FOXA1, CNBD1, ARHGAP20, HDAC9, SYT1, SLC39A8, CTNNA3, SPATA31A3, DYNC1I1, DMD, KLF8, TRHR, OTOL1, NGF, INPP4B, PPP1R9A, NRG3, AASS, SLC5A7, NRP1, ANO5, ARSD, CFAP47, JADE3, GREM2, SIMC1, PTGER3, UBE2NL, ZNF780B, NPR3, KCNA4, PXDNL, HLF, ACVR1, KCNJ8, CTTNBP2, ARPP21, CNTN3, ABCA6, DGKI, PKHD1, TJP1, CTNNB1, KCNS3, KCTD8, TMEM174, COG6, ARSJ, PITX2, RNF150, LSAMP, CDIN1, MLXIPL, C8orf34, FOXR2, PCDH7, ADAMTS18, TMEM232, ZNF157, LAMA1, MICU3, EFNA5, CDH8, TMEM215, GRM8, CNTN1, CNTLN, DNAH14, STK3, MYO1D, SLC13A1, ERV3-1, TUSC1, WDPCP, ZNF322, TFAP2B, TTC32, SLIT2, PRR23D2, DNAH5, DOCK6, CHRDL1, ACYP2, HS3ST3A1, EFEMP1, FCRL2, NRXN3, ST8SIA6, CTNND2, CYP2C9, CFTR, ID4, GRID2, MAGED1, OR6F1, STK32B, VCX3A, SLC35F1, FGF12, NOL4, CNTN4, RIT2, ST6GALNAC5, ZNF57, FAM156B, ANKRD36, PDE4B, KCNJ3, PDHA2, CNTN5, ARMC3, CDH20, ETV1, ANK3, TAC1, ZNF140, XIRP2, GRXCR1, ST8SIA1, KCNH8, KCTD16, GJA1, PLXDC2, MMP16, GYPB, EPHA6, TBX3, RERGL, FTMT, OR13C4, ENKUR, HMCN1, NR3C2, CA1, PRMT3, STPG2, SLITRK2, GPHN, SMIM17, PTPN3, CXADR, DLX5, CRPPA, XPR1, ZNF250, NAV3, RFPL4B, THSD7B, LRRC4B, CDK8, DNM3, CEP15, DMAC1, GAREM1, ITGB8, ELAC2, CATSPERT, NELL2, CCDC7, CBLN2, ADAM32, ETNPPL, KCNV1, THRB, HTR1A, ZNF678, KIAA0825, KRTAP7-1, WDR7, SLC8A1, GRIA3, SCN3A, UNC5C, NKAPL, SPATA16, PTK2, TPGS2, EGFL6, RASIP1, TP53TG3D, RGS22, MALRD1, DNAI2, ZNF479, TFAP2A, KAZN, ADAMTS6, MIPOL1, SLC15A5, TBC1D3K, KIAA1328, SPATA31D3, GRM1, ZNF462, FASTKD3, CKAP2, SH3BP4, CCDC85A, BMPR1B, IL9R, ZNF730, SLC25A26, ATP10B, DACH2, OR5M8, PLPPR5, RGS17, SH3GL3, ZNF705G, SEMA6D, UBE3D, NMU, COX11, HAPLN1, PARD3B, KIF2B, PAK5, FAT3, C11orf87, AKAP6, HNMT, TRIM24, NXPH1, EYA4, NRK, KCNH5, EYA1, FHIT, SEM1, TENM2, ZNF268, STK32A, ELAPOR2, CACNA2D1, SLC4A4, TMEM200C, OR14C36, MCTP2, OXR1, NXPE1, MN1, RGPD4, PHLDB2, FREM2, CHL1, CHST9, PDGFC, TXNL4A, NKAIN2, C16orf78, ANOS1, H4C7, POTEH, KDR, PGR, TMEM117, TAFA4, SLC10A3, LRP1B, CHRNA7, NLGN1, IL33, TSPAN8, PTPRZ1, CCDC54, MCC, PCLO, CDON, CADM2, DCC, PPP4R3C, STXBP5L, IMPG2, HTR1B, TLL1, TMEM114, ABI3BP, TCAF2, PPP2R3B, FMN1, CCDC81, PLS3, NAALADL2, HCN1, MYOM2, NRSN1, ALG13, NKAIN3, GRM3, LRBA, ZNF700, LHFPL6, PLCB4, RGS9, GALNTL6, ABRA, SLITRK1, KIF21A, EPHA4, CAMK2D, MB21D2, POTEM, PRKCH, CD1E, WNT16, GEM, GLYATL2, ZMAT4, FRK, CNTN6, NEGR1, DCDC1, TUSC3, ALB, FIGN, CELF5, COBL, TBC1D3H, DPP10, AMN1, SHTN1, HEMK2, CFC1, TRPC4, GLRB, C6orf118, LGR5, CYYR1, GBA3, CEP112, DTNA, GCNT4, GNAI1, DIAPH3, LMNTD1, OR5B3, ZNF804B, SPOCK3, TACR3, LEF1, C2CD4C, MRGPRX1, ZNF385B, PCDH11X, PSD3, TFAP2D, APLNR, MBL2, TTC23L, NEDD4L, DBX2, ADAMTS5, SPAG17, LRRC49, IQCJ, EXOC6B, TACR1, P3H2, AADAT, SEMA3E, CA10, AGMO, ADGRA3, ZNF565, SLC25A21, PLOD2, BDNF, NPY2R, SCFD2, SLC26A7, OR51B5, TBX18, METTL8, ZNF699, GAP43, CHRM3, UBE2E2, ZNF782, FLRT2, BTC, CCDC178, PTPRK, B3GALNT1, DNAH7, DCHS2, FAM110C, ESRRG, ARGLU1, RAB27B, BNC2, L3MBTL3, ADAMTSL3, COL12A1, FOXP3, RPS6KC1, PDE1A, TRPM3, CCDC30, ZFPM2, OR8B8, PTGFR, CRYBG3, RIMBP2, SLCO1B1, CHSY3, ENOX1, KCNN2, ROBO2, MPDZ, GALNT13, WARS2, G6PD, OTOA, SLC27A6, ZNF605, HS3ST4, NOTCH2, IL15, RASEF, DNAH12, GRB14, TNFRSF21, XKR4, NPFFR2, ZNF718, TSHZ3, PLPP4, MAGEC1, CNGB3, AUTS2, ADAM18, FOXP2, MUSK, DPT, CDH12, MMEL1, AVPR1A, FLT1, CFAP20DC, ANGPTL5, OR4L1, CD109, FAM153A, CAPZA3, TTC39B, BTBD3, STC1, AFM, CCDC169-SOHLH2, GPR158, PTPRO, GRIA4, OR5AN1, TLR3, CACNA2D3, CDC14C, ZNF257, RIPOR2, AKR1C4, ASCC3, CADPS2, CDH7, KLHL17, GLIPR1L2, CPNE8, PCDH15, SGCG, CEP126, SACK1B, POM121L2, RDH14, SPINK7, ATP8A2, ADAM7, USH2A, ZNF251, NT5E, ANGPT1, MYO3A, SORCS1, THSD7A, PTPRG, NKX3-2, ADAMTS3, C14orf39, PRKG1, CENPVL2, SLC39A11, NPAS3, MAGI3, NOX4, ZIC3, LIPI, EML1, ZNF474, PARD3, ADAM22, POTEA, CACNA1A, CAMKMT, RYR3, GRIA1, NAP1L3, DLG2, USP17L20, RCAN2, ZNF536, UST, FAM13C, FUT8, COL21A1, CCSER1, WNK3, EPB41L3, CDH18, KCND2, OTOGL, SRGAP2, GPRC6A, NUTM2D, DOCK3, PTPRB, ATP8B1, NUDT10, TPH2, ASB3, PCDH18, MCUB, FAM90A7, FGF14, TBCK, AR, CFAP299, PLCB1, NLRP5, TRIM49, AZIN2, JAM3, SPATA31C2, EYS, NBEA, CHD6, OPRK1, SLC16A7, GABRG2, CRADD, ANKEF1, ADAMTS19, NBPF20, GRIK1, PDE3A, CSTF2T, SYT10, OR4C46, PALLD, ACR, TOPAZ1, GALNT5, PPDPFL, KITLG, FRG1, PIEZO2, KRABD5, GRM7, AKAP7, DDIT4L, RBMS3, PRKD1, UGT8, ITGA2, COX7B2, MORC1, ZNF385D, NFIB, SAXO1, ERBB4, GBP7, DLGAP2, SPIN2A, TREX2, ARHGAP21, OR2T34, KCNT2, KLF12, PIK3C3, PLPPR4, KCNA1, LRAT, CPQ, IQUB, POFUT3, OPN5, IL21, PRKG2, ZNF521, ZXDB, SLC44A5, NELL1, RETNLB, COL8A1, ICOS, CFC1B, PELI2, GPC5, SNCAIP, IMMP2L, ZNF736, ROBO1, FAM216B, CCDC150, DOK5, NPBWR1, B3GALT5, SPANXN5, ZNF239, TDRD3, SPEF2, PCDH19, SORBS2, ZSWIM2, ZNF200, AKAIN1, SPAM1, IL1RAPL1, CHCHD2, NUBPL, CNTNAP3, OR51F1, SLC16A9, SYCE1, PLAAT1, NEXMIF, CSMD1, UNC13C, EDA, FPGT-TNNI3K, SPANXN1, PDE1C, TRPS1, UGT2B17, DNASE2, PRAMEF6, NRCAM, CLDN17, ARHGAP42, OXGR1, HCRTR2, BNC1, GPC3, GULP1, SLC10A2, OR11H12, ZNF628, COL24A1, TRIM64C, TMEM47, GABRA2, CCDC171, ZNF573, TKTL1, PDE11A, CTAGE9, RAD51B, DLC1, EGLN3, PTPRD, ZNF732, ZNF254, TEKT5, RABGAP1L, SGCZ, NOX3, CCN2, WDR27, CNTNAP4, PACRGL, AGTR2, CRISP2, ZBED1, ALKAL1, GYPA, DPY19L2, PDZRN4, VGLL3, TBX22, LRP2BP, SUCLG2, SCAND3, CHODL, NRXN1, PSG4, KIF16B, ZNF721, DSG2, PLK2, TMEM108, GABRB2, MDGA2
Column: pone.0173723.s006.xlsx-B_Granulocyte_CD34-Gene
Caption: **S5 Table**  dLOCKs.This file contains ten tables labeled A–J.(XLSX)  Click here for additional data file

Genes (407): CXorf51A, SPACA5, DCDC2C, ENPEP, NKX2-6, CTNNA2, ZNF708, FCRL3, ABCC9, PRSS16, RBFA, ULK4, VAX1, DLGAP2, RAB3GAP1, ZNF595, ZNF891, GRM7, TNFSF11, FZD8, NLRP4, SLCO1C1, C16orf82, OR5F1, AQP4, SLITRK2, DHRSX, HELLS, TRIM49D1, COLEC10, ENPP2, ADH6, CTAGE6, TFAP2D, TAFA1, NXPE2, OR4K13, IL1RAPL2, PTPRT, PTPRR, UNC5D, GREM1, HHIPL2, GLUD2, MAGI2, AUTS2, SOCS6, VCX3B, PPP2R2B, NALF1, THRB, ARSL, EHD2, CNTN1, TAF4B, ZNF837, PALM2AKAP2, HBD, ZNF510, SOD1, AFP, SLC26A7, KANK2, NKAIN3, ADAM9, GAB3, ISOC2, ADGRF4, NSMCE3, PLCZ1, FGF20, ZNF195, OR5M9, PTPRZ1, BFSP1, ZNF485, PLCB4, PRTFDC1, DPP10, KLF8, ZNF385D, USP17L7, CADPS2, ADGRL2, SLC25A2, MTNR1B, BACE2, PRDM2, POTEH, STXBP4, STARD13, SGCE, ZNF165, NUPR2, FGF14, SPINK13, PCDH9, CYP2C8, CADPS, ZNF829, F13B, FREM1, TRPC6, ELAVL2, FRG2, TAF1L, CEP170, MRC1, DCC, PDE10A, OR11H2, DPP6, OR1C1, FXYD5, ZNF675, ZNF354C, POTEI, NT5C1B, PLCXD2, TMPRSS15, CNTNAP2, TMEM171, AKR1C8, KLHL14, MIPOL1, ACP7, POTEE, AKR1D1, DCLK1, AMELX, YJU2B, FAAH2, EBF3, CTNNA3, PTCHD4, MYRIP, CCDC90B, ZNF674, KLHL29, NFATC2, DOCK1, NLGN4X, PTCH1, FMN1, PLXDC2, WDR72, TMEM117, INPP4B, GPX6, FAM156A, MAGI1, MAST1, ACVR1C, ISL1, EYS, TLE2, SH3YL1, SPATS1, ZNF181, CDK20, SSX7, HHIP, DCLK2, STEAP1B, AVEN, SLC6A5, ZNF117, ATP13A1, SLC35G4, ZIC4, SYNPR, HECW2, MAGEC3, ZFP37, CCDC169, VWC2L, CEP112, CFAP47, WASF3, LGALS9B, CFAP44, MAN2B1, TLE4, CSAG1, RHOBTB1, N4BP1, PSG11, CEP128, SHISA2, MAPK10, MAN2A1, ZNF7, PLPP2, OR51B6, MPPED2, TOM1L1, DMRT2, MEOX2, PYDC2, HDAC6, NBPF15, SAMD12, DCDC2, GALNTL6, ZNF184, EGFLAM, THBS2, C8orf48, DPYSL3, PWWP3B, GPR75-ASB3, ZDBF2, TMEM229A, ZPBP, HNRNPCL2, FHOD3, RNF180, RLIM, DCAF4L2, WIF1, ISM1, LAMP5, FAM133A, SEMA5A, PIK3C2G, GPC5, ZNF141, FSHB, CELF4, ZNF583, JAKMIP1, DOCK4, RBM46, PNCK, NPAS3, OR2M7, USH2A, SALL1, ATP6V1H, FOXG1, HAND2, TSR2, PIWIL1, NBPF9, SIM1, POGK, ANK2, OR2T29, ADCYAP1, NPSR1, ME3, LRRTM3, EXOC1, SHISA6, SCHIP1, CD1B, ASTN2, USP46, H4C6, TMEM237, OR8B12, BICC1, PRKX, ZNF208, FMO3, FAM149A, TRIM49B, FOXA2, OR4F6, OR2L13, KCNIP4, MACROD2, DUSP26, CHRM2, DDX10, CRIPTO3, ZNF527, CLEC18B, OR51G2, ANKRD30B, DDX53, IL23R, DGCR6, MAGED4, SYNJ2BP, PLCXD3, TTC34, DAOA, TBX15, TRAT1, OR5B2, UBL5, TEK, BMS1, PRKG1, ZFP14, CLNK, GSTCD, CARD11, EDNRB, LAMA4, PDE6B, KIAA1217, MB21D2, FAM171B, OR9Q1, GPR148, COX7B, ANKRD20A1, IGSF11, GHR, ZNF718, DLX6, TRPM3, ZBTB14, ZFP69B, LMX1A, DSG3, SUCLA2, CCDC144A, SH3GL2, SDHAF3, GBP4, TRPC5OS, ATP13A5, POT1, USP17L21, AKR1C1, HDGFL1, VPS37D, PLEKHN1, OR4A5, C8orf34, CPED1, OR1D5, UPRT, LRRC7, SULF1, GABRG3, CENPVL1, GAD2, SASH1, PCDH7, ZSCAN9, REG1A, BOD1L2, HAUS7, ARHGAP44, WNT5A, MECP2, ARHGEF5, SHOX, NBPF20, UBE2E2, AHSP, HUNK, TBC1D3F, OR13C5, SPATA31D1, ARHGAP10, CYP39A1, GPC6, ZNF174, PDZD2, TAS2R16, EXT1, SMCO2, RHOJ, ARID5B, RBFOX1, ETFBKMT, ZNF146, RAD18, DSG1, PRG4, KRTAP21-3, GFRA1, EMD, ST6GALNAC3, ASB9, FREM3, ENPP1, ZFHX3, GFRA2, MINAR2, CDH17, PPCS, PARD3, SNX25, MEX3B, CCDC6, USP17L1, SAMD3, YIPF7, SNAP25, MMP10, PRR23D1, EPB41L4A, ZNF41, PENK, IPO5, ARHGAP39, LAS1L, SRGAP2B, ZNF546, EGF, VSTM2A
Column: pone.0173723.s006.xlsx-B_Granulocyte_CD34-Gene_1
Caption: **S5 Table**  dLOCKs.This file contains ten tables labeled A–J.(XLSX)  Click here for additional data file

Genes (217): ZNF33B, AKR1C3, LYPD1, NOP53, NELL1, LARGE1, NEBL, ASCL1, SSC5D, CDIN1, ALG1, OTUD5, EZHIP, PERM1, H3-5, OR5P3, MGMT, CTNNA3, ST8SIA3, PBX1, ATP10A, FMN2, OSR1, NXPE4, NTN5, NBPF1, RNF133, ADAMTSL1, PAK5, MAGEC2, ZNF727, WNT7A, CD1C, RAI14, BNC2, PRSS23, ZNF491, TPO, ZNF607, KRTAP21-2, ALLC, PAX1, ADH4, ADNP2, SH3GL3, ZNF383, AKR1C2, H4C5, CBLN4, LRRC30, RRH, SSX4, CFAP90, ADARB2, ATF7IP2, FBXO27, OR13C2, ZIC1, ADAM21, CUL2, COBLL1, NBPF10, BMPER, SSUH2, RYR2, EVC, RCN1, SHANK3, OR2T6, TARS3, VAMP7, POTEB2, TLE6, XAGE5, ZNF34, ZNF681, USP14, TSPYL5, RRAGB, ELAC2, RUSF1, OR1D4, ZNF16, PCDHGA10, PACRG, TOX3, RORA, BDNF, HS3ST1, FANCC, GOLGA8J, ADAMTS9, USP17L2, POTEJ, GLG1, OR51B2, OR10AG1, ACTR3B, FEZF2, ZNF75A, PEG10, RTBDN, PRDX4, AXIN2, ATP13A4, GSPT2, RND3, CDH2, SPANXB1, SYT3, NBPF20, POM121L12, ALPK2, ERICH3, DNAJC30, SPATA19, ERC2, SRGAP2C, SHC2, TMEM238L, TBC1D3H, PSMC4, OPN1MW2, KRABD4, ZFP92, CFC1B, XG, ZNF234, TRIM32, GZMA, SACS, ZNF792, CYP2C19, FMN1, REG1B, CCNY, DEFA1B, HYAL4, USP17L17, ZNF253, HBG2, ADAM12, ACMSD, FAM50A, ZNF423, THNSL1, GPR158, ASPM, LRTM1, DZIP3, FOLH1, ST6GAL2, OR6Q1, RFPL4AL1, RAB6D, ZNF10, OR2B6, OR8B4, SLC6A8, ZNF84, TRPC5, OR4N2, TRIM49D2, DIO2, SPC24, FGD1, RAB6C, GALNT17, OR5AP2, CLDN8, ZNF716, CADPS, MAGI1, LRATD2, CMKLR2, ENTREP2, MMP3, MC2R, OR51F2, FAM90A10, CNTNAP2, HNRNPCL1, ARSF, KCTD1, PUDP, GPX5, SOX5, MROH2B, SLC25A21, ZNF883, TBC1D3F, SCART1, ZKSCAN4, AGBL4, ZFP69, OR5AK2, ZNF728, SERPINA7, ZNF582, MMD, NR2F2, ZNF454, GLYATL1, DSG4, IL17F, ZNF487, SOHLH2, ATP23, OR5B17, ABCA9, SEC61G, ZNF43, MRLN, NT5C1B-RDH14, MYH14, MAGT1, OR2G6
Column: pone.0173723.s006.xlsx-B_Granulocyte_CD34-Gene_2
Caption: **S5 Table**  dLOCKs.This file contains ten tables labeled A–J.(XLSX)  Click here for additional data file

Genes (132): OR4M1, TYW1B, ZNF302, DKK1, SEC23IP, GNL3L, GDNF, MRLN, HS6ST3, IGSF9B, CD99, LMCD1, OR51S1, OR5AS1, HNRNPCL3, FEZF1, RGPD4, H4C4, GPR39, ZNF32, ZNF233, PI15, OR2T12, PALM2AKAP2, SSX2, PRL, SLC9A7, VCX2, PRRX1, OR2A4, OR3A1, CD177, VSTM2B, RAB12, ZNF735, FGF14, EXO5, LNX1, ATPSCKMT, ADAM20, MMP12, ZNF737, OPN1LW, SPATA18, CTAGE4, ZNF382, CFHR4, CELF2, SPMAP2, FRG2B, OR4F15, C7, KRTAP21-1, STX2, PIRT, ADAMTS2, CHCHD4, ZNF273, NOC2L, DEFA3, DLGAP1, OR13C3, MAMSTR, GRIN2A, KRTAP6-3, RGS7, HBG1, NBPF8, ADAMTS1, RPSA2, APBA2, DPPA2, AKR1C3, SSX5, ZNF92, ZNF317, ATP5ME, IKBKG, L3MBTL4, CYP2C18, CACNB2, RNF148, CACNA1F, BUD23, AJAP1, PCDHGB4, NLRP9, OR10Q1, ZSCAN23, KL, ARSH, SHISA7, POTEB3, KLF1, MRPS12, USP17L4, PLCB4, MAGEA3, OR5B12, CCNQ, ZNF490, TMEM18, CLEC11A, SPTLC3, CD1A, OR5P2, SPICE1, ZNF486, PTCHD1, PAH, ZKSCAN8, C10orf90, UBE3A, TNNI3K, ADCY2, ESM1, RABL2B, IQCJ-SCHIP1, MC3R, ZNF519, LONRF1, GUCA1C, ADAM23, THOP1, OR2M5, EEF2KMT, OR4N4, ZP4, KCNJ16, A1BG, USP17L15, IGSF5
Column: pone.0173723.s006.xlsx-B_Granulocyte_CD34-Gene_3
Caption: **S5 Table**  dLOCKs.This file contains ten tables labeled A–J.(XLSX)  Click here for additional data file

Genes (98): SYNJ2BP-COX16, ZNF679, NAA60, SPANXA1, TBC1D3, OR2T5, OR52R1, OXTR, CYP2E1, ERICH1, ZNF680, MAGED4B, TEX101, EMP2, ZNF726, OR1S1, IZUMO1, OR3A2, ZNF222, PIGG, XAGE3, OR2A7, CXCL12, ZNF391, AGRN, HERC2, ZNF260, SGCB, FAM86B1, C6, ZNF99, NPHP4, FBXL7, PFKP, RESF1, SLC5A2, DEFA1, COLEC11, NBPF10, OR5M3, MROH9, ZNF354B, SOX11, ZNF714, SNTG2, FBXO17, ADH1C, KRTAP6-2, DNAH9, ENPP3, ZNF26, ZNF682, REG3G, H1-3, OPN1MW, ZNF556, PRAMEF12, EPSTI1, ONECUT2, SCGB2B2, COMMD5, HBB, WDR70, DUSP9, OLFM2, FAM86B2, EVC2, GLT1D1, ZNF586, IL17A, C19orf81, ERAS, MXRA5, RBM3, CFHR5, MMP1, USP17L13, ABCA8, OR13C8, NLRP8, PAPPA, LRRC55, POTEC, WDR87, PAX6, MAGEA2, KRTAP11-1, MIER2, ANKRD30A, OR2M4, ARHGAP28, ANKRD30BL, SDR16C5, UBE2S, LAGE3, CHST7, CBLN1, GZMK
Column: pone.0173723.s006.xlsx-B_Granulocyte_CD34-Gene_4
Caption: **S5 Table**  dLOCKs.This file contains ten tables labeled A–J.(XLSX)  Click here for additional data file

Genes (68): OR1S2, TEX28, OR1D2, ZNF132, FAM156A, MYT1L, ZNF138, OR51G1, PLXNA3, PCDHGA11, ZNF570, COX16, PCP4, CMPK2, SNX19, OR13F1, SPANXA2, ZNF90, PLP2, ZFP82, SYN3, CIMAP1D, HBE1, ZNF554, KRTAP6-1, MAGEA6, TBC1D3L, FECH, FUT2, ZNF709, UQCRFS1, CPLX2, UBA2, OR8U3, ELP4, NLRP11, ZFP2, DPPA4, ADH1B, USP17L12, GPR32, C12orf42, ABCD1, GJD4, ZNF626, TAF4, POTED, NAT14, ZNF91, ZNF492, IZUMO2, ZNF230, CHFR, MYOCD, TIAM1, OR7G1, MC5R, OR1F1, SSX3, FANK1, ISG15, OR2L5, CTAG2, POTEF, OR2T2, CRMP1, OR4M2, DHRS3
Column: pone.0173723.s006.xlsx-B_Granulocyte_CD34-Gene_5
Caption: **S5 Table**  dLOCKs.This file contains ten tables labeled A–J.(XLSX)  Click here for additional data file

Genes (46): GRM6, PCDHGB3, USP17L11, HES4, MAP2K4, ATP2B3, SSX2B, ZNF93, OR2L2, OR51T1, PRAMEF11, ZNF107, ZNF571, SHANK1, OR1A2, ZNF180, OR10W1, FUT1, CTNNA2, PRKX, MEFV, OR2T4, PXDN, PTPRM, GABRA3, TAS2R1, NLRP13, TRAPPC2B, ZNF878, KRTAP19-8, PRKN, MADCAM1, GPKOW, GORAB, ZNF30, DNASE1L1, ZNF555, CTAG1A, SPANXC, KRTAP19-2, ADH1A, THOC3, ZNF208, TMEM132D, ZNF182, OR5M1
Column: pone.0173723.s006.xlsx-B_Granulocyte_CD34-Unnamed_24
Caption: **S5 Table**  dLOCKs.This file contains ten tables labeled A–J.(XLSX)  Click here for additional data file

Genes (43): ZNF701, OR51A7, TPGS1, FZD10, ZNF625, OR2L3, NCKAP5, OR9G9, ZNF85, ZNF566, ZNF529, AGPAT4, OR1A1, ARHGAP28, ADAMTS16, ZNF77, PIN1, TIMM17B, CTAG1B, CAV3, OCA2, ZNF418, OR9I1, LYPD5, KRTAP8-1, ZNF597, TBC1D3C, OR2T3, UBL4A, KRTAP19-3, RFPL4A, MAGEA4, PRAMEF4, ZNF724, USP17L10, REG3A, FGF21, CYTL1, ZNF14, GYG2, SSX1, PCDHGA2, PSG8
Column: pone.0173723.s006.xlsx-B_Granulocyte_CD34-Unnamed_27
Caption: **S5 Table**  dLOCKs.This file contains ten tables labeled A–J.(XLSX)  Click here for additional data file

Genes (25): ZNF101, OR1G1, HNRNPCL4, TIGD7, ZNF630, KRTAP19-1, OR2M3, ATP6AP1, SOX9, ZNF497, PCDHGB1, CEACAM20, USP17L18, CDH4, PPP1R3F, SHFL, PSG9, ZNF100, GABRA5, ZNF568, ZNF627, OR2T1, OR9G4, H3C7, FAM156B
Column: pone.0173723.s006.xlsx-B_Granulocyte_CD34-Unnamed_30
Caption: **S5 Table**  dLOCKs.This file contains ten tables labeled A–J.(XLSX)  Click here for additional data file

Genes (22): IGSF9B, ZNF431, ZNF284, ZNF540, ZNF585A, ZNF506, OR9G1, ZNF266, GABRB3, NR1H2, H3C6, OR2AK2, WDR45, SPACA5B, RPL10, LDOC1, PCDHGB6, ZNF599, KRTAP19-7, PRAMEF1, ZNF835, PSG7
Column: pone.0173723.s006.xlsx-B_Granulocyte_CD34-Unnamed_36
Caption: **S5 Table**  dLOCKs.This file contains ten tables labeled A–J.(XLSX)  Click here for additional data file

Genes (17): ZSCAN32, ZNF577, IRX2, PCDHGB5, FBXL12, ZNF285, H2AC8, OR2L8, KRTAP19-4, OR5M10, CCDC120, ZNF8, ZNF569, ZNF439, OPCML, ZNF430, PRAMEF2
Column: pone.0173723.s006.xlsx-B_Granulocyte_CD34-Unnamed_39
Caption: **S5 Table**  dLOCKs.This file contains ten tables labeled A–J.(XLSX)  Click here for additional data file

Genes (17): CFAP107, PSG5, ZNF578, ZNF585B, H2AC7, FLNA, OR2C1, ZNF283, PCDHGA3, ZNF763, OR5M11, OR7D2, ZNF793, PRAF2, KRTAP19-5, USP29, SLC38A5
Column: pone.0173723.s006.xlsx-B_Granulocyte_CD34-Unnamed_42
Caption: **S5 Table**  dLOCKs.This file contains ten tables labeled A–J.(XLSX)  Click here for additional data file

Genes (14): ZFP30, ZNF221, ZNF550, EBP, ZNF493, ZNF44, H2BC9, TFE3, NAPSA, PSG2, ZNF559-ZNF177, AADACL4, GDI1, ZNF790
Column: pone.0173723.s006.xlsx-B_Granulocyte_CD34-Unnamed_45
Caption: **S5 Table**  dLOCKs.This file contains ten tables labeled A–J.(XLSX)  Click here for additional data file

Genes (15): KCNC3, SSX4B, ZNF738, PSG3, ZNF45, ZNF69, AACS, PCDHB13, ZNF558, FAM3A, SIPA1L3, PRAMEF8, ZNF345, GATA1, KRTAP20-3
Column: pone.0173723.s006.xlsx-B_Granulocyte_CD34-Unnamed_48
Caption: **S5 Table**  dLOCKs.This file contains ten tables labeled A–J.(XLSX)  Click here for additional data file

Genes (13): PASD1, PRAMEF9, KCND1, KRTAP15-1, ZNF211, ZNF223, ZNF850, ZNF665, ZNF559, ZNF823, TBC1D25, PCDHB9, ZNF429
Column: pone.0173723.s006.xlsx-B_Granulocyte_CD34-Unnamed_51
Caption: **S5 Table**  dLOCKs.This file contains ten tables labeled A–J.(XLSX)  Click here for additional data file

Genes (13): CCDC22, ZNF224, FPR3, CNGA2, OR1M1, ZNF20, PSG1, PORCN, KRTAP13-4, PCDHB8, AADACL3, ZSCAN4, ZNF567
Column: pone.0173723.s006.xlsx-B_Granulocyte_CD34-Unnamed_54
Caption: **S5 Table**  dLOCKs.This file contains ten tables labeled A–J.(XLSX)  Click here for additional data file

Genes (9): MAGEA2B, ZNF71, PCDHB3, ZNF440, KRTAP13-1, ZNF225, FTSJ1, DPRX, PIM2
Column: pone.0173723.s006.xlsx-B_Granulocyte_CD34-Unnamed_57
Caption: **S5 Table**  dLOCKs.This file contains ten tables labeled A–J.(XLSX)  Click here for additional data file

Genes (12): TMEM132C, SLC35A2, ZNF441, PCDHB2, ZSCAN1, KRTAP13-2, OR2Z1, MAGEL2, WDR13, ZNF461, ZNF226, MAGEA12
Column: pone.0173723.s006.xlsx-B_Granulocyte_CD34-Unnamed_60
Caption: **S5 Table**  dLOCKs.This file contains ten tables labeled A–J.(XLSX)  Click here for additional data file

Genes (9): PCDHB1, KRTAP13-3, MUC16, TMEM132B, ZNF227, ZNF442, MAGEA10, SUV39H1, ZNF814
Column: pone.0173723.s006.xlsx-B_Granulocyte_CD34-Unnamed_63; pone.0173723.s006.xlsx-E_Granulocyte_AML_A-Unnamed_63
Caption: **S5 Table**  dLOCKs.This file contains ten tables labeled A–J.(XLSX)  Click here for additional data file

Genes (7): PRRG3, ZNF443, KRTAP25-1, GRIPAP1, PCDHB7, OR7E24, ZNF229
Column: pone.0173723.s006.xlsx-B_Granulocyte_CD34-Unnamed_66
Caption: **S5 Table**  dLOCKs.This file contains ten tables labeled A–J.(XLSX)  Click here for additional data file

Genes (7): PCDHB6, KRTAP27-1, WAS, ZNF584, ZNF235, GABRQ, ZNF677
Column: pone.0173723.s006.xlsx-B_Granulocyte_CD34-Unnamed_69; pone.0173723.s006.xlsx-E_Granulocyte_AML_A-Unnamed_69
Caption: **S5 Table**  dLOCKs.This file contains ten tables labeled A–J.(XLSX)  Click here for additional data file

Genes (7): KRTAP20-2, ZNF17, PCDHB5, MAGIX, RDH8, ZNF841, LOC100533997
Column: pone.0173723.s006.xlsx-B_Granulocyte_CD34-Unnamed_72; pone.0173723.s006.xlsx-E_Granulocyte_AML_A-Unnamed_72
Caption: **S5 Table**  dLOCKs.This file contains ten tables labeled A–J.(XLSX)  Click here for additional data file

Genes (9): ZNF845, KRTAP26-1, ZNF530, PCDHB4, COL5A3, PCSK1N, GABRE, ZNF844, ZNF155
Column: pone.0173723.s006.xlsx-B_Granulocyte_CD34-Unnamed_75; pone.0173723.s006.xlsx-E_Granulocyte_AML_A-Unnamed_75
Caption: **S5 Table**  dLOCKs.This file contains ten tables labeled A–J.(XLSX)  Click here for additional data file

Genes (6): ZNF177, PCDHAC2, KRTAP20-1, ZNF544, ZNF791, ZNF404
Column: pone.0173723.s006.xlsx-B_Granulocyte_CD34-Unnamed_78; pone.0173723.s006.xlsx-E_Granulocyte_AML_A-Unnamed_78
Caption: **S5 Table**  dLOCKs.This file contains ten tables labeled A–J.(XLSX)  Click here for additional data file

Genes (6): ZNF112, GLOD5, PCDHB12, ZNF564, ZNF846, KRTAP20-4
Column: pone.0173723.s006.xlsx-B_Granulocyte_CD34-Unnamed_81; pone.0173723.s006.xlsx-E_Granulocyte_AML_A-Unnamed_81
Caption: **S5 Table**  dLOCKs.This file contains ten tables labeled A–J.(XLSX)  Click here for additional data file

Genes (7): ZNF562, ZNF600, PQBP1, ZNF563, KRTAP24-1, ZNF749, PCDHB11
Column: pone.0173723.s006.xlsx-B_Granulocyte_CD34-Unnamed_84; pone.0173723.s006.xlsx-E_Granulocyte_AML_A-Unnamed_84
Caption: **S5 Table**  dLOCKs.This file contains ten tables labeled A–J.(XLSX)  Click here for additional data file

Genes (7): SYP, ZNF426, ZIK1, GRIK1, ZNF160, PCDHAC1, ZNF799
Column: pone.0173723.s006.xlsx-B_Granulocyte_CD34-Unnamed_87; pone.0173723.s006.xlsx-E_Granulocyte_AML_A-Unnamed_87
Caption: **S5 Table**  dLOCKs.This file contains ten tables labeled A–J.(XLSX)  Click here for additional data file

Genes (5): VN1R2, ZNF264, KRTAP22-1, ANGPTL6, ZNF136
Column: pone.0173723.s006.xlsx-B_Granulocyte_CD34-Unnamed_90; pone.0173723.s006.xlsx-E_Granulocyte_AML_A-Unnamed_90
Caption: **S5 Table**  dLOCKs.This file contains ten tables labeled A–J.(XLSX)  Click here for additional data file

Genes (5): MBD3L1, KRTAP22-2, VN1R1, VN1R4, PCDHB15
Column: pone.0173723.s006.xlsx-B_Granulocyte_CD34-Unnamed_93; pone.0173723.s006.xlsx-E_Granulocyte_AML_A-Unnamed_93
Caption: **S5 Table**  dLOCKs.This file contains ten tables labeled A–J.(XLSX)  Click here for additional data file

Genes (5): ZNF765, OR7D4, ZNF552, PCDHB14, KRTAP23-1
Column: pone.0173723.s006.xlsx-B_Granulocyte_CD34-Unnamed_96; pone.0173723.s006.xlsx-E_Granulocyte_AML_A-Unnamed_96
Caption: **S5 Table**  dLOCKs.This file contains ten tables labeled A–J.(XLSX)  Click here for additional data file

Paper: PMC5354391 (part 2 of 19)
